Paper: PMC8292343
Source: Rummagene, which extracts columns of genes from supplementary tables. Genes are given as human symbols even where the study used another organism, and not in the table's order.

Column: 41598_2021_94292_MOESM1_ESM.xlsx-Table_S2-Unnamed_4
Caption: one observed in single-cancers of the same type (~ 15%)11–13,16 (Supplemental File 1, Table **S1**)  Supplementary Information
Genes (44): TP53, PALB2, CTNNB1, MRE11, MLH1, ATM, PMS1, CDH1, BLM, NTRK1, MSH2, NF1, RAD50, ALK, MLH3, PPM1D, AXIN1, SLX4, BRIP1, CHEK2, BRCA1, PMS2, RNF43, FLCN, NF2, POLE, BRCA2, MUTYH, VHL, KIF1B, NBN, APC, SDHB, NTHL1, SDHA, SDHAF2, FANCM, PTCH1, EXO1, RET, EPCAM, CDK4, STK11, MSH6

Column: 41598_2021_94292_MOESM1_ESM.xlsx-Table_S4-Unnamed_2
Caption: one observed in single-cancers of the same type (~ 15%)11–13,16 (Supplemental File 1, Table **S1**)  Supplementary Information
Genes (374): KAT5, POLD2, CBL, KDM5C, RAD54B, WRN, ASXL1, RB1, SLX4, BRCA2, SPOP, BMPR1A, GBA1, HLTF, DDB2, PAXIP1, CDKN2A, SMAD4, ALK, H3C2, POLR2G, U2AF1, PARP3, RECQL5, EXO1, FANCM, DNTT, EP300, ABL1, XRCC5, HMGB1, TERT, TSHR, FGFR2, HUS1, KLF4, NSMCE2, GNA11, FANCL, ATM, MAP3K1, RAD50, HRAS, POLQ, UNG, SMC5, FGFR3, ALKBH1, SMC6, PTPN11, BLM, DNA2, CUL4A, MBD4, XRCC1, PPP4R1, POLR2I, SETD2, POLR2K, POLD4, HNF1A, DAXX, DCLRE1C, XRCC4, TMEM127, JAK1, BARD1, EZH2, GATA3, CTNNB1, DNMT3A, POLR2B, HFE, KMT2C, TELO2, PALB2, POLR2E, POLR2F, GTF2H1, SMARCB1, MRE11, HFM1, MSH5, FLCN, RFC2, DKC1, BRIP1, MET, SOCS1, RAD23B, RFC4, PPP4R4, MLH1, RNF168, ERCC8, RECQL4, RNF43, NOTCH2, TNFAIP3, MTAP, RFC5, CIC, H3-3A, RET, SDHC, SUFU, PIK3CA, UBE2T, PPP4C, SDHAF2, FANCA, CDC73, LIG4, BABAM2, RAD23A, POLE2, XPC, SHPRH, HMGB2, COL7A1, AMER1, SF3B1, CYLD, SDHB, BRCA1, PNKP, SLC25A13, ERBB2, GJB2, IDH2, POLK, FANCB, PRKDC, POLM, PBRM1, CHEK2, KRAS, NF2, ELOA, APLF, FANCF, PARG, SLX1A, ARID2, FAS, NTHL1, USP1, PTEN, XRCC2, FEN1, POLN, MSH6, TDG, SETBP1, RBX1, PHOX2B, GADD45G, ALKBH3, WDR48, PPP2R1A, BAP1, UBE2B, PRKAR1A, FLT3, WAS, TDP1, B2M, CEBPA, TET2, POLR2J, GATA2, PARP2, BCL2, SPO11, BRAF, GTF2H5, NF1, POLD3, CRLF2, GATA1, PTCH1, CARD11, SMARCE1, MAP2K1, GTF2H4, NOTCH1, RAD51C, MAX, POLR2A, UBE2A, BCOR, FAAP100, SRY, GTF2H2, RAD54L, JAK3, DNMT1, DICER1, EID3, APC, MLH3, FBXW7, VHL, PARP4, NEIL1, ARID1A, CDKN1B, SRSF2, MSH2, POLR2L, CSF1R, SERPINA1, MYD88, PDGFRA, CUL5, AKT1, MEN1, CUL3, PMS1, CREBBP, STAT3, NRAS, REV1, ERCC3, TGFBR1, PPP4R2, ERCC4, NFATC2IP, SDHD, ELANE, DIS3L2, EGFR, OGG1, ERCC5, TSC1, NEIL2, ERCC1, GNAS, POLE3, FAN1, POLL, RMI2, PARP1, AXIN2, APEX2, SMAD2, UROD, MNAT1, PRSS1, MAD2L2, RPA1, RFC3, SOX9, KDM6A, POLR2D, RDM1, REV3L, HELQ, HMBS, RAD18, MPG, ERCC6, NHEJ1, MED12, RAD52, KIT, FANCC, SDHA, XAB2, EXT1, POLE, PAX5, TOP3B, FANCI, NSMCE1, PRDM1, FAH, MGMT, FANCG, GADD45A, PHF6, NFE2L2, RHBDF2, RPA3, ATRX, MUS81, CETN2, POLE4, POLD1, RAD51B, PMS2, MPL, RPA4, EXT2, ITK, SBDS, RAD51, DDB1, AXIN1, IDH1, RNF8, TSC2, NBN, PIK3R1, H2AX, JAK2, CASP8, POLB, STK11, ARID1B, APTX, LIG3, ABRAXAS1, ABCB11, AR, BUB1B, EME2, RPA2, UBE2V2, POLH, UBE2N, POLR2C, NCOR1, SMARCA4, FH, TRAF7, TP53, POLR2H, SMO, GEN1, FANCE, ELOC, RUNX1, POLI, UVSSA, GPC3, MSH4, CDK7, PCNA, FUBP1, FOXL2, ELOB, SH2D1A, CDH1, GTF2H3, RFC1, ALKBH2, WT1, APEX1, RECQL, DOCK8, GNAQ, EME1, SMUG1, FANCD2, ERCC2, NEIL3, TP53BP1, HES1, XRCC6, STAG2, TRIM37, FAAP24, XRCC3, CDK4, UIMC1, MUTYH, ACVR1B, NSMCE4A, LIG1, NPM1, RAD51D, XPA, MSH3

Column: 41598_2021_94292_MOESM1_ESM.xlsx-Table_S5-Unnamed_2
Caption: one observed in single-cancers of the same type (~ 15%)11–13,16 (Supplemental File 1, Table **S1**)  Supplementary Information
Genes (5): MUTYH, EME2, MLH1, RECQL5, COL7A1

Column: 41598_2021_94292_MOESM1_ESM.xlsx-Table_S6-Unnamed_1
Caption: one observed in single-cancers of the same type (~ 15%)11–13,16 (Supplemental File 1, Table **S1**)  Supplementary Information
Genes (66): XPC, POLM, MSH4, RAD54L, UVSSA, CDH1, ARID1A, FANCI, BRCA1, EME1, ARID1B, AXIN1, GNAS, SMO, JAK3, MSH2, DCLRE1C, WRN, MSH3, CBL, ALKBH2, RFC3, NOTCH1, RAD52, REV3L, COL7A1, XAB2, MUTYH, CIC, RHBDF2, ERCC2, MBD4, RAD50, ERCC6, POLN, ABL1, NOTCH2, UNG, CASP8, BCOR, MLH1, FLCN, TSC2, ARID2, NFATC2IP, NEIL3, FANCM, POLL, FANCA, RECQL5, FANCL, CHEK2, KLF4, PARG, FANCG, DOCK8, EP300, PBRM1, PTCH1, SMARCA4, NF2, TMEM127, TET2, EGFR, EME2, BRCA2

Column: 41598_2021_94292_MOESM1_ESM.xlsx-Table_S8-Table_S8_The_list_of_genes_in_germline_multigene_targeting_panel
Caption: one observed in single-cancers of the same type (~ 15%)11–13,16 (Supplemental File 1, Table **S1**)  Supplementary Information
Genes (11): BLM, CDH1, BRCA2, APC, BARD1, CDKN2A, BMPR1A, BRIP1, ATM, CDK4, BRCA1

Column: 41598_2021_94292_MOESM1_ESM.xlsx-Table_S8-Unnamed_1
Caption: one observed in single-cancers of the same type (~ 15%)11–13,16 (Supplemental File 1, Table **S1**)  Supplementary Information
Genes (11): MEN1, MSH6, EPCAM, MLH1, NBN, PALB2, CHEK2, MUTYH, PMS2, MRE11, MSH2

Column: 41598_2021_94292_MOESM1_ESM.xlsx-Table_S8-Unnamed_2
Caption: one observed in single-cancers of the same type (~ 15%)11–13,16 (Supplemental File 1, Table **S1**)  Supplementary Information
Genes (11): PTEN, PRSS1, STK11, RAD51D, TP53, SLX4, SMAD4, RAD50, RAD51C, POLE, RET

Column: 41598_2021_94292_MOESM1_ESM.xlsx-Table_S8-Unnamed_3
Caption: one observed in single-cancers of the same type (~ 15%)11–13,16 (Supplemental File 1, Table **S1**)  Supplementary Information
Genes (11): NF2, KRAS, PTCH1, NRAS, NF1, SDHA, WT1, RUNX1, RB1, SDHB, VHL

Column: 41598_2021_94292_MOESM1_ESM.xlsx-Table_S8-Unnamed_4
Caption: one observed in single-cancers of the same type (~ 15%)11–13,16 (Supplemental File 1, Table **S1**)  Supplementary Information
Genes (11): LMO1, AXIN1, FANCM, KIF1B, EXO1, AXIN2, PAX6, ALK, CTNNB1, NTRK1, PHOX2B

Column: 41598_2021_94292_MOESM1_ESM.xlsx-Table_S8-Unnamed_5
Caption: one observed in single-cancers of the same type (~ 15%)11–13,16 (Supplemental File 1, Table **S1**)  Supplementary Information
Genes (10): PMS1, RAD51, GALNT12, FLCN, POLD1, GPC3, MLH3, GREM1, PPM1D, SDHAF2

Column: 41598_2021_Article_94292.nxml--Gene
Caption: be higher than in a matching sporadic cancer cohort. Despite some LS phenotypes being reported**2**  Genes affected by Loss of function variants in two or more patients with eoMPC at stomach and colonNon-Lynch (n = 12)MLH1RECQL5EME2EP300MUTYHMSH3COL7A1PTCH1
Genes (8): MSH3, RECQL5, PTCH1, EME2, COL7A1, EP300, MLH1, MUTYH
